Gene lists read by software from the paper's tables and supplementary files (Rummagene). Names were converted to human gene symbols, whatever the organism studied; row order is not kept.

Genes (12): ATR, APOBEC3A, ATP2B2, APOBEC3H, ASXL1, AKT3, APOBEC3B, AFF2, ATM, APC, ATN1, AKT2
Column: CAS-115-3928-s002.xlsx-Table_S1-Unnamed_1

Genes (20): BCOR, BLM, BRIP1, BRAF, CDK6, BAK1, CCND1, BCL2L1, BUB1B, CDK4, CDKN2B, BAP1, BARD1, CCNE1, CBLB, CCND3, AXIN1, CCND2, CDKN2A, ATRX
Column: CAS-115-3928-s002.xlsx-Table_S1-Unnamed_2

Genes (20): ECT2L, ERCC4, CDKN2C, DNMT3A, EGFR, CIC, ESR1, CHEK2, DCAF4L2, CSMD1, ERBB3, DGKG, CHD1, CRLF2, ERCC3, CNOT3, ERCC2, CUX1, ERBB2, CREBBP
Column: CAS-115-3928-s002.xlsx-Table_S1-Unnamed_3

Genes (20): FGFR4, FANCE, ABRAXAS1, FANCC, FGFR1, FANCI, FANCL, FANCA, FGFR3, FANCF, FANCB, FANCM, ESRRB, FANCD2, FAM47C, FANCG, FOXO3, ESR2, FGFR2, FBXW7
Column: CAS-115-3928-s002.xlsx-Table_S1-Unnamed_4

Genes (20): FOXP1, IKBKB, INPP4B, KDM3A, KMT2D, KIT, KMT2B, JAK2, GNAS, GPS2, KDM6A, KRAS, MAD2L2, MAGI3, KMT2C, IGF1R, HRAS, KLRC2, KCNB2, GEN1
Column: CAS-115-3928-s002.xlsx-Table_S1-Unnamed_5

Genes (20): MCL1, MRE11, OR2G3, MYC, MAP3K13, MET, NRAS, NF2, PAK1, MLH1, NOTCH1, NOTCH2, MSH2, MSH6, NCOR2, MEN1, MDM2, MUTYH, MLH3, NBN
Column: CAS-115-3928-s002.xlsx-Table_S1-Unnamed_6

Genes (20): RAD51C, POLE, PNPLA3, PALB2, PDGFRA, PTPRD, PHF6, PBRM1, PRDM1, RAD51B, RAD51D, PMS2, POLD1, PREX2, RHOA, RECQL, PIWIL1, RFWD3, RAD51, PTPN22
Column: CAS-115-3928-s002.xlsx-Table_S1-Unnamed_7

Genes (20): SMARCD1, RINT1, TBX4, SMAD4, RYR2, TBX5, SETD1A, STK11, SRPRA, SLX4, SYNE2, STAG2, RPGR, TBL1XR1, TRIM6-TRIM34, SETD2, SMARCA4, TET2, RSF1, SPEN
Column: CAS-115-3928-s002.xlsx-Table_S1-Unnamed_8

Genes (10): USH2A, ZNF703, XRCC2, ZNF217, TTN, WNT7A, UBE2T, UBR5, USP9X, WWOX
Column: CAS-115-3928-s002.xlsx-Table_S1-Unnamed_9

Genes (70): DCAF4L2, RPGR, BRCA1, PTEN, NCOR2, KDM6A, FANCM, BAP1, CUX1, BRIP1, OR2G3, BRAF, MUTYH, HRAS, ATR, PDGFRA, CDH1, PIK3CA, ERBB2, UBE2T, ESR2, WWOX, KMT2B, ERCC3, AXIN1, CSMD1, SETD2, PREX2, GNAS, PALB2, CREBBP, KIT, BCOR, ATN1, MET, SPEN, RSF1, KMT2C, JAK2, STK11, TTN, PIK3R1, KLRC2, KCNB2, KMT2D, CIC, PBRM1, TP53, FANCI, FBXW7, RUNX1, SYNE2, BLM, NOTCH2, MYC, NF1, EGFR, ZNF273, USH2A, ATRX, TBX5, USP9X, SLX4, ASXL1, TBL1XR1, ECT2L, RB1, FGFR2, FANCD2, BRCA2
Column: CAS-115-3928-s002.xlsx-Table_S4-Unnamed_8

Paper: PMC11611771
